Source: Rummagene, which extracts columns of genes from supplementary tables. Genes are given as human symbols even where the study used another organism, and not in the table's order.

Genes (14): ACTB CXCL10 DCT GPNMB ICAM1 KIT MITF MLANA MT-CO2 PMEL SLC45A2 TRPM1 TYR YY1
Column: pgen.1002688.s010.doc-1-Gene
Caption: with yy1f/f male to obtain TyrCre, yy1f/f male (F2). Genotyping primers are listed in **Table S5**  Genotyping and qPCR primer sequences.(DOC)  Click here for additional data file

Genes (885): A2M AARS2 ABCB6 ABHD11 ABHD4 ABR ACAD9 ACADM ACADVL ACIN1 ACTN1 ACTR1A ACTR1B ACY1 ADAM10 ADGRA2 ADGRG1 ADRM1 ADSL AEBP1 AGAP3 AGTRAP AHCYL1 AHCYL2 AIFM1 AK2 AKAP12 AKR1A1 ALAS1 ALDOA ALG8 ANAPC11 ANAPC7 ANGPTL2 ANKRD37 ANKRD46 ANP32E ANTXR1 ANXA3 ANXA4 ANXA5 ANXA7 AP3M2 APEH APOLD1 APOO APPL2 ARAF ARHGAP11A ARL6IP5 ARL6IP6 ARMC8 ARMC9 ARMCX5 ASAH1 ASB2 ASB9 ASL ASTE1 ASXL1 ATOH8 ATP23 ATP5F1D ATP5IF1 ATP5PB ATP6AP1 ATP6V0D2 ATP6V1A ATP6V1D AZIN1 BAALC BACC1 BACE2 BAIAP2L1 BCAP29 BCL11A BCL2A1 BHLHE40 BIRC7 BLOC1S2 BMI1 BMP1 BMP7 BMPR2 BOLA1 BRCA1 BRCC3 BRI3 BRWD1 BSCL2 BTN3A2 BUB1 BUB1B C12orf57 C1D C1QTNF1 C2CD5 C3orf38 C5orf22 C9orf72 CA12 CAD CALD1 CAP1 CAP2 CAPG CAPN3 CAPRIN2 CAV1 CBLB CBR4 CBX4 CCDC50 CCDC77 CCDC90B CCNA2 CCNB2 CCNYL1 CD164 CD9 CDC37 CDC6 CDC7 CDCA7 CDH1 CDK10 CDK5RAP3 CDS2 CEBPB CEBPD CELF2 CENPK CENPN CEP135 CEP41 CERT1 CFAP20DC CGGBP1 CHAC2 CHAF1B CHCHD10 CHCHD4 CHCHD5 CHEK1 CHEK2 CHFR CHL1 CHML CHMP2B CHMP4A CHPT1 CHSY3 CIAO2A CINP CIZ1 CLDN12 CLDN20 CLIP1 CNIH4 CNNM3 CNOT1 COG8 COL22A1 COL4A2 COL9A3 COMMD4 COPS4 COPS5 COPS6 COPS7A COQ2 COQ5 COX11 COX17 COX5B CPA2 CPEB4 CPVL CREG1 CRNKL1 CRYZ CSPG4 CSTF1 CSTF2 CTDSPL2 CTNNBL1 CTR9 CTSA CTSB CTTNBP2 CYB561A3 CYBRD1 CYGB CYP51A1 CYP7B1 CYTH3 DAAM1 DAB2 DALRD3 DARS2 DBNL DCP1B DCPH1 DCPS DDA1 DDX41 DEAF1 DEK DENND10 DENND1A DENND2B DERA DGKI DHPS DHRS12 DHRS13 DHTKD1 DIP2B DIP2C DIPK1B DLX5 DNAH14 DNAJC17 DNLZ DNPH1 DOCK10 DOCK4 DRAXIN DSN1 DSTYK DTX4 DUS3L DUSP3 DVL2 DYNC1I1 DYRK2 EBP ECD ECH1 ECI2 ECSIT EDEM2 EDNRB EIF1AX EIF4A3 ELOVL5 EMC2 EML4 EMP1 EMP3 ENO1 ENOSF1 ENPP2 ENSA EPM2A EPS8 ERAL1 ERI2 ERLIN1 ERP29 ESD ESRP1 ETFDH ETS1 EVA1A EXOC4 EZR FAM162A FAM234B FANCE FANCL FARP2 FASN FASTK FBLN5 FBXO3 FBXO8 FCER1G FDPS FDXR FERMT2 FERRY3 FIBP FIG4 FKBP3 FNBP4 FOXM1 FPGT FRMD4B FTL FXN GAB2 GALE GAPDHS GATD1 GBE1 GCH1 GCLC GDAP1 GDE1 GEM GFM1 GFUS GGH GINS1 GINS3 GINS4 GLIPR2 GLOD4 GLS GMFB GMNN GMPR GNAI1 GNPTAB GNPTG GOLGA8B GON7 GORAB GPAA1 GPAM GPATCH1 GPATCH11 GPD1L GPD2 GPHN GPM6B GPNMB GPR137B GRIA4 GSN GTF3C3 GTF3C6 GTPBP2 GUSB GXYLT2 H2BC9 HADHA HDDC3 HEMK2 HEXA HHAT HIBADH HIBCH HIKESHI HIPK2 HLA-A HMCN1 HMG20B HMGB2 HMGN3 HMOX1 HNRNPLL HOOK2 HSD17B11 HSPA1A HSPA2 HTRA2 ICAM1 IDH1 IDH3G IDI1 IFI16 IGFBP7 IGSF3 IL4I1 ILF2 IMPA2 IMPDH1 INO80C INPP4B INSIG1 INTS7 ISCA2 ISOC1 ITGA9 ITGB1BP1 ITPKB ITSN2 IVNS1ABP JAZF1 KANK1 KANSL1 KBTBD6 KBTBD8 KHDC4 KIAA0930 KICS2 KIF11 KIF15 KIF2C KIN KIT KLC1 KLF10 KLF6 KLHDC2 KLHDC3 KNOP1 LACTB LAMC3 LBH LCLAT1 LCP2 LDB3 LENG1 LGALS8 LIMA1 LIN9 LNPK LONRF1 LOXL2 LRGUK LRP11 LRP8 LRPAP1 LRRC40 LRRK2 LSM4 LTAP1 LYSMD2 MAD1L1 MAN2C1 MAP1S MAP3K6 MAP4K3 MAPK1 MAPK14 MARCKS MATCAP2 MBL2 MBNL1 MCM2 MCM3 MCM5 MECR MED15 MED21 METTL1 METTL9 MFAP3L MFSD12 MFSD6 MGLL MGME1 MGST3 MICALL2 MIER3 MILR1 MINAR1 MITD1 MND1 MOAP1 MOB1B MOB3B MORF4L1 MORN1 MORN2 MREG MRPL10 MRPL13 MRPL23 MRPL24 MRPL27 MRPL38 MRPL40 MRPS14 MRPS28 MSH5 MSMO1 MSRB1 MSRB2 MTERF4 MTFR1 MTG1 MTLN MVB12A MVP MXI1 MYC MYH10 MYLK MYO1B MYO1D MYO9B MZT2B NAA38 NABP1 NAGK NAGLU NAMPT NAPEPLD NAPRT NCK2 NDC80 NDRG1 NDUFA12 NDUFA13 NDUFA5 NDUFAF1 NDUFAF2 NDUFAF3 NECAP1 NECAP2 NEK4 NEK7 NEMP1 NET1 NFE2L1 NFU1 NFX1 NFYC NIN NIPSNAP2 NIT1 NME3 NMT2 NNT NPL NQO1 NR3C1 NR4A3 NRAS NSFL1C NT5C NTAQ1 NUP160 NUP35 OARD1 OGDH OIP5 ORMDL2 OXA1L OXCT1 OXLD1 P2RX4 P2RX7 PABPC1L PAF1 PANK1 PANK4 PAPLN PARP2 PARVB PCCB PCDH7 PCDHB7 PCID2 PCNA PCOLCE PDCD2L PDF PDXDC1 PDZRN3 PEPD PEX7 PFKFB4 PFKP PGD PHACTR1 PHF19 PHKB PICALM PIGA PIGH PIGK PIGO PIGU PIGW PIK3C2B PILRB PIN1 PIP4P2 PIR PKNOX2 PLCB3 PLEKHA2 PLEKHA5 PLEKHH1 PLOD2 PLXNC1 PMF1 PML PMP22 PMS1 PMVK PNKP PNN PNPLA8 POLE2 POLE4 POLR3C POMGNT1 POP5 PPHLN1 PPIH PPIL3 PPP1R2 PRAG1 PRDX1 PRIM2 PRKAR1A PRKCH PRMT2 PRMT5 PRORP PROS1 PRPF18 PRPSAP1 PRPSAP2 PRR7 PRTG PRXL2B PSMA6 PSMB1 PSMC2 PSMC3 PSMC6 PTCD2 PTEN PTGFRN PTGR3 PTP4A2 PTPRJ PTPRM PYCARD PYGL QDPR QTRT1 QTRT2 RAB17 RAB21 RAB23 RAB32 RAB38 RAB5B RAB5C RAB8B RACGAP1 RAD51AP1 RAD51B RAD54B RAI1 RALB RALGAPA1 RALY RANGAP1 RASGRP1 RBPMS RBPMS2 RBX1 RCHY1 RCOR1 REPIN1 RETSAT RGS2 RGS20 RHNO1 RILPL1 RIPK4 RIPOR2 RNF11 RNF144A RNF181 RPE RPF1 RPS6KA5 RRM1 RRM2 RRP15 RSBN1L RTF2 RTN4IP1 RTN4R RUNX3 RXYLT1 S100PBP SACK1D SAE1 SAFB2 SAMD4A SASS6 SAT1 SCFD2 SCLY SCML4 SCRN1 SDC2 SDF2L1 SDHD SET SF3B5 SFMBT1 SGK1 SGK3 SH3BP4 SHCBP1 SHPRH SIRPA SKAP2 SLC15A4 SLC18B1 SLC25A11 SLC25A13 SLC27A1 SLC2A10 SLC2A3 SLC35A4 SLC35F5 SLC38A6 SLC39A11 SLC39A13 SLC45A2 SLC7A1 SLC7A8 SMARCA2 SMARCD2 SMC4 SMIM14 SMNDC1 SNAI2 SNAPC3 SNTA1 SNX1 SNX12 SNX2 SNX8 SOAT1 SORCS1 SORT1 SOX4 SPAG4 SPAST SPATA20 SPHK1 SPIRE1 SPOPL SPOUT1 SPPL2A SPSB1 SQLE SREBF2 SREK1 SRRD SRSF1 SRSF7 ST3GAL4 ST3GAL5 ST3GAL6 ST6GAL1 ST6GALNAC3 STAT1 STAU2 STEAP1 STIP1 STK10 STK32A STRIP2 STX7 STX8 STXBP5 SUB1 SUCLG2 SUDS3 SUGT1 SULF2 SUMF1 SURF1 SYNC SYPL1 TAB3 TAF9 TAF9B TARBP2 TBC1D2 TBC1D7 TBCB TCEAL4 TCF12 TFAM TFAP2A TFB1M TGM2 THEM4 TIMM13 TIMP2 TK1 TLE3 TMA16 TMC6 TMCC1 TMEM126B TMEM128 TMEM135 TMEM140 TMEM147 TMEM160 TMEM185B TMEM187 TMEM259 TMOD3 TMPO TMX1 TMX2 TNC TNFRSF14 TNFRSF1B TNS2 TNS3 TOB1 TPI1 TPRA1 TRAPPC6B TRIM9 TRMT11 TRMT112 TRPM1 TSLIG1 TSPAN4 TTC39A TTC7A TTK TTLL5 TTYH3 TUBA1A TUBB2A TUBB4B TUBB6 TUBGCP5 TUBGCP6 TXLNA TXNDC9 TYR UAP1L1 UBE2Q2 UBE3C UBQLN4 UBXN8 UCKL1 UCN2 UEVLD UFSP2 UNC13B UNG UQCRC2 UROD UROS USE1 UXS1 VAMP3 VARS1 VCPIP1 VDR VEZT VMA22 VMP1 VPS16 VPS28 VPS35L WASHC3 WDR18 WDR33 WSB2 XPNPEP1 XPO7 XRN2 YDJC YME1L1 YTHDF3 YWHAH ZBED5 ZBED8 ZBTB20 ZBTB41 ZC3HAV1 ZCCHC9 ZDHHC12 ZEB2 ZFYVE1 ZHX1 ZNF300 ZNF326 ZNF367 ZNF692 ZNHIT3
Column: pgen.1002688.s006.xls-Table_S1_MITF_YY1_TargetGenes-Unnamed_5
Caption: PAX3, SOX10, MITF, EDN3 and EDNRB were not dramatically affected at the mRNA level (**Table S1**)  Genes that are down-regulated after MITF and YY1 knock-down at RSA q-value cutoff of 1e-2 and also with a YY1 binding site either within 5 kb of transcription start site or in gene body.(XLS)  Click here for additional data file

Paper: PMC3342948
